Paper: PMC7195634 (part 2 of 3)
Gene lists read by software from the paper's tables and supplementary files (Rummagene). Names were converted to human gene symbols, whatever the organism studied; row order is not kept.

Column: 9519072.f3.xlsx-Annotation-upregulated_genes-Gene_Symbol
Caption: Supplementary Data 3: upregulated and downregulated gene annotations and identified biological processes in GO analysis  Click here for additional data file
Genes (1967): AARSD1, ABAT, ABCA3, ABCB1, ABCB6, ABCC10, ABCC5, ABCD2, ABCE1, ABHD10, ABHD12B, ABHD13, ABHD14B, ABHD17C, ABITRAM, ABRAXAS2, ACADM, ACAP1, ACBD6, ACE, ACIN1, ACOX1, ACOXL, ACRBP, ACSF2, ACSS2, ACTB, ACTL6A, ACTN1, ACVR1, ACVR1C, ADAM10, ADAM12, ADAM19, ADAM23, ADAP2, ADCY7, ADD1, ADGRE2, ADGRE5, ADGRG5, ADGRL1, ADHFE1, AFF1, AFF2, AGA, AGAP1, AGAP4, AGAP9, AGFG2, AGGF1, AGO4, AGPAT2, AGPAT3, AHNAK, AHSA1, AIDA, AIM2, AKAP10, AKAP11, AKAP13, AKAP19, AKAP7, AKT3, ALKBH3, ALOX5, AMACR, AMIGO1, AMOT, ANAPC7, ANK1, ANK3, ANKRD36, ANKRD52, ANKZF1, ANO8, ANO9, ANTKMT, ANXA1, ANXA2R, ANXA3, ANXA6, ANXA9, AOC1, AOC2, AP1G2, AP1M2, APAF1, APBB1IP, APC, APEH, APEX2, APOBEC3A_B, APOBEC3C, APOBEC3G, APOBR, APOL2, APOL3, AQP3, ARAP3, ARF6, ARG1, ARHGAP10, ARHGAP19, ARHGAP27, ARHGAP9, ARHGEF11, ARHGEF12, ARHGEF3, ARHGEF40, ARHGEF6, ARID5B, ARL1, ARL3, ARL4C, ARL6IP6, ARLN, ARMH1, ARMH2, ARNT, ARPC1B, ARPC5, ARPC5L, ARRDC4, ARV1, ASB1, ASB14, ASB3, ASCC3, ASF1B, ASH2L, ASNS, ASXL2, ATE1, ATF6, ATF6B, ATF7, ATF7IP, ATG9A, ATIC, ATM, ATN1, ATP10A, ATP10D, ATP11C, ATP2B4, ATP5PO, ATP6V0E2, ATP6V1C2, ATP7A, ATP7B, ATRIP, ATXN1, AUH, AVEN, AVIL, AXIN2, B3GAT1, B3GNT9, B4GALNT3, BACE1, BACH2, BAK1, BATF2, BBS10, BBS7, BCL11B, BCL2, BCL2L11, BCL6, BCORL1, BEAN1, BET1L, BICD2, BICDL1, BICDL2, BICRAL, BIN1, BIN2, BLCAP, BMI1, BMX, BORA, BORCS6, BPGM, BRCA1, BRD3, BRD8, BRPF1, BST2, BTBD10, BTBD8, BTK, BTLA, BTN3A1, BTN3A2, BTN3A3, BTNL3, C11orf21, C11orf24, C11orf68, C14orf93, C1GALT1C1, C1QBP, C1RL, C1orf162, C1orf21, C1orf50, C2orf68, C2orf76, C3orf18, C5AR2, C5orf15, C6orf47, C8orf88, C9orf40, CA4, CAB39, CACNA1A, CACNA1I, CACNB1, CAD, CALM2, CALML4, CAMK1, CAMK2D, CAMP, CAP1, CAPN1, CAPN13, CARD11, CARD6, CARD8, CARMIL2, CASP2, CASP4, CASP5, CASP8AP2, CASS4, CAT, CAVIN2, CBFA2T3, CBFB, CBL, CBLN3, CBR4, CBX1, CBX7, CC2D2B, CCDC112, CCDC12, CCDC126, CCDC13, CCDC14, CCDC184, CCDC28A, CCDC6, CCDC62, CCDC77, CCDC92, CCDC97, CCHCR1, CCL2, CCM2, CCNDBP1, CCP110, CCPG1, CCR1, CCR3, CCR7, CCSER1, CCZ1B, CD101, CD163, CD177, CD2, CD226, CD247, CD27, CD2BP2, CD300A, CD300LF, CD302, CD33, CD3D, CD3E, CD40LG, CD5, CD52, CD6, CD81, CD8A, CD8B, CD96, CDC123, CDC23, CDC25B, CDC27, CDC42EP2, CDC50A, CDC7, CDH2, CDH26, CDIPT, CDK2AP2, CDK6, CDK8, CDKN1B, CDKN2D, CDS1, CDS2, CDV3, CDYL2, CEACAM1, CEACAM21, CEACAM3, CEACAM4, CELF2, CENPQ, CEP19, CEP250, CEP290, CEP63, CEP85L, CFAP126, CFAP298, CFAP53, CFH, CHAMP1, CHCHD3, CHCHD4, CHD9, CHMP3, CHMP6, CHPF2, CHPT1, CHRFAM7A, CHST13, CHST2, CHSY1, CIMAP1A, CIMIP2A, CISD1, CISH, CKLF, CKLF-CMTM1, CLDN15, CLDN9, CLEC12A, CLEC12B, CLEC1B, CLEC2A, CLEC2B, CLIC3, CLIC5, CLK2, CLNS1A, CLP1, CLTCL1, CMKLR1, CMTM1, CMTM2, CMTM3, CMTM4, CMTM7, CNIH4, CNOT3, CNOT6, CNPPD1, CNPY4, CNR1, CNTRL, COA5, COASY, COCH, COG4, COG8, COL6A2, COLGALT1, COLQ, COMMD3, COMMD3-BMI1, COMMD8, COMT, COPS5, COPS7A, COQ9, CORO1A, CORO1B, COX11, CPEB2, CPNE1, CPNE3, CPNE5, CPPED1, CPSF3, CPT1B, CPTP, CR1, CR2, CRACDL, CRACR2B, CRADD, CRBN, CREB3L2, CREB5, CREG2, CRIP1, CRIP2, CRISP3, CRKL, CRLF3, CROCC, CRTC3, CSF1R, CSNK2A1, CST7, CSTF2T, CTCF, CTLA4, CTNNA1, CTR9, CTSF, CTSK, CTSO, CTSW, CTSZ, CTXN2, CUTC, CX3CR1, CXCR1, CXCR2, CXCR3, CXXC1, CYB561D1, CYB5R1, CYBC1, CYP1B1, CYP27A1, CYSLTR1, CYSLTR2, CZIB, DAAM1, DAB2, DACH1, DCAF12, DCAF6, DCK, DCP1B, DCPS, DCTD, DCTPP1, DDAH2, DDB2, DDR1, DDX1, DDX23, DDX42, DDX47, DDX60, DECR1, DEMA1, DENND10, DENND11, DERA, DGCR2, DGKK, DHRS13, DHRS3, DHRS9, DISP1, DLC1, DLG3, DMTF1, DMTN, DNAAF2, DNAAF9, DNAH14, DNAJA3, DNAJC13, DNAJC25, DNAJC25-GNG10, DNAL4, DNMT3A, DOCK10, DOCK9, DOK2, DOK4, DPAGT1, DPF2, DPP4, DPP8, DPRX, DPYD, DR1, DRC2, DROSHA, DSC2, DTD1, DTHD1, DTX3, DUSP12, DUSP18, DUSP22, DUSP6, DUT, DVL2, DYNLL1, DYNLT1, DYRK2, DYSF, ECHDC2, ECHDC3, EDA, EDARADD, EDEM3, EEF1G, EEFSEC, EEIG1, EEIG2, EFCAB14, EFEMP2, EFNA1, EGLN1, EHD3, EID2, EIF3E, EIF4E3, EIPR1, ELAC1, ELF3, ELK3, ELMOD2, ELMOD3, ELOVL1, ELOVL6, EMG1, EMILIN2, EMSY, ENDOD1, ENG, ENKD1, ENO2, EOMES, EPB41L5, EPB42, EPHB4, EPHB6, EPHX2, EPOR, ERAP2, ERI1, ERICH1, ERLEC1, ERMARD, ERMP1, ERO1A, ETAA1, ETFRF1, ETV7, EVL, EXOC1, EXOC2, EXOC3L1, EXOC6, EXTL3, EYS, F2RL1, F5, FABP6, FADD, FAM110B, FAM111A, FAM120A, FAM135A, FAM156A, FAM174A, FAM185A, FAM20A, FAM216A, FAM219A, FAM3B, FAM53C, FAM78A, FANCA, FAP, FAR2, FASTKD3, FBF1, FBH1, FBL, FBXL16, FBXL19, FBXL4, FBXL5, FBXO24, FBXO32, FBXO41, FCGBP, FCGR1A, FCGR2B, FCGR3A, FCGR3B, FCHO2, FCN1, FCRL1, FCRL3, FCRL6, FDFT1, FDXR, FEZ2, FGF11, FGFRL1, FGL2, FHIP2A, FHIP2B, FHL1, FHL3, FIBP, FIZ1, FKBP11, FKBP1A, FKBPL, FLI1, FLII, FLOT2, FLT3LG, FLVCR2, FLYWCH1, FMNL2, FMO5, FNDC5, FOLR3, FOXO1, FOXP3, FRAT1, FRAT2, FRMD4A, FRS3, FSBP, FUNDC1, FURIN, FUT7, FUT8, FYB1, FYN, GAB1, GABBR1, GADD45GIP1, GALK1, GALNT14, GASK1B, GATA3, GBA1, GCA, GDE1, GDF5, GDPD3, GEMIN7, GET1, GET1-SH3BGR, GIMAP1-GIMAP5, GIMAP2, GIMAP4, GIMAP5, GIMAP6, GIMAP7, GIMAP8, GLB1, GLI2, GLIPR2, GLMP, GLO1, GLT8D1, GNAO1, GNAT2, GNG10, GNPAT, GOLGA1, GOLGA7B, GOLGA8J, GOLGA8R, GOLPH3, GOLPH3L, GOPC, GOT2, GP1BB, GPA33, GPAT3, GPATCH1, GPATCH4, GPC4, GPD1L, GPHN, GPHRB, GPKOW, GPN3, GPR137B, GPR15, GPR171, GPR174, GPR180, GPR27, GPRASP1, GPRIN3, GPSM2, GRAMD1B, GRAP, GRAP2, GRPEL2, GSDMB, GSDMD, GSKIP, GSPT2, GTF2H2C, GTSF1, GYG1, GZF1, GZMA, GZMB, GZMH, GZMK, H1-4, H2AC11, H2AC15, H2AC21, H2AC7, H2AC8, H2BC17, H2BC5, H3C1, H3C10, H3C13, H4C12, H4C14, H4C15, H4C3, H4C8, HADHA, HAGH, HAPLN3, HAT1, HAUS1, HAUS4, HAUS6, HBEGF, HCCS, HDAC1, HDAC3, HDAC7, HDDC3, HDHD2, HDHD5, HEATR1, HECW2, HEG1, HEMK1, HENMT1, HERC5, HERC6, HEXD, HEY1, HFE, HGF, HHEX, HIPK3, HK3, HLA-DPA1, HLA-DPB1, HLA-G, HLTF, HLX, HMGN3, HMGN4, HNRNPLL, HNRNPUL2, HOPX, HORMAD1, HOXA1, HOXA2, HOXB3, HP, HPCAL4, HPF1, HPGD, HPS3, HPS6, HRH2, HS2ST1, HSBP1, HSD17B1, HSD17B11, HSDL2, HSF4, HSFX1, HSPA1A, HSPA1B, HSPA6, HSPE1, HVCN1, IARS2, ICA1, ICOS, ID3, IDE, IDH1, IDI1, IER5L, IFI16, IFI35, IFIT1, IFT20, IFT25, IFT27, IGF2R, IGFLR1, IGSF8, IKZF2, IL17RA, IL18RAP, IL2RB, IL32, IL5RA, IL6R, IL7R, ING1, INHBB, INKA2, INO80E, INSL3, INTS3, INTS8, IPO8, IQGAP1, IRAG1, IRF2, ISCA2, ITGA1, ITGA4, ITGA5, ITGAM, ITGB3, ITGB7, ITK, ITM2A, ITM2C, ITPR3, IWS1, JADE1, JAK2, JAK3, JAKMIP1, JAML, JKAMP, KANSL1, KAT14, KAT6A, KATNA1, KATNAL2, KBTBD11, KBTBD7, KCNA3, KCNAB1, KCNH7, KCNMB3, KCNN4, KCTD12, KCTD17, KCTD18, KCTD2, KCTD21, KCTD6, KDM5D, KDM7A, KIAA0040, KIAA0319, KIAA0586, KIAA0753, KIDINS220, KIF21A, KIF2A, KIF3C, KIZ, KLF12, KLF13, KLF16, KLF3, KLF4, KLF7, KLHDC3, KLHDC7B, KLHL20, KLRB1, KLRC4-KLRK1, KLRF1, KLRK1, KNDC1, KRABD3, KRAS, KRCC1, KRI1, KYAT1, L3MBTL3, LAG3, LAMTOR1, LAMTOR4, LAMTOR5, LAPTM4A, LBH, LBR, LCAT, LCK, LDHB, LDLRAD4, LDLRAP1, LEF1, LEFTY1, LENG1, LGALS8, LGALS9B, LGALS9C, LGALSL, LGR6, LHFPL4, LILRA1, LILRA2, LILRA3, LILRA4, LILRA5, LILRA6, LILRB2, LILRB3, LILRB5, LIMK1, LIN37, LIN7A, LIPA, LIPE, LMAN1, LMAN2, LMBRD1, LMBRD2, LMO4, LMOD1, LNPEP, LPAR5, LPCAT3, LPCAT4, LPIN2, LRCH3, LRFN3, LRP10, LRP6, LRRC23, LRRC34, LRRC37B, LRRC4, LRRC42, LRRC61, LRRC8C, LRRK2, LRRN1, LRRN3, LSM2, LSR, LTA, LTA4H, LTBP3, LTBR, LTC4S, LTK, LXN, LY6G6C, LY75-CD302, LY9, LYL1, LYPLA2, LYPLAL1, LYRM9, LYST, LYZ, LZTS2, MADCAM1, MAF, MAGED2, MAGEE1, MAGEF1, MAGEH1, MAGI3, MAGIX, MAL, MALSU1, MANSC1, MAP1S, MAP2K4, MAP3K1, MAP4K1, MAPK1, MAPRE3, MARK2, MASP2, MAST4, MAT2A, MATK, MBIP, MBNL2, MBOAT7, MCF2L, MCM3, MCMBP, MCTP2, MCU, MCUB, MDP1, MED1, MED12L, MED22, MED31, MED7, MED8, MEF2C, MEGF9, MEIS1, METAP1D, METTL17, METTL4, METTL5, MFAP3L, MFGE8, MFHAS1, MFSD6L, MGAM2, MGAT4A, MGMT, MID2, MIDN, MIEF2, MIF4GD, MINDY1, MLC1, MLLT3, MLNR, MME, MMP25, MMS19, MNDA, MOSPD2, MPZL2, MRFAP1L1, MROH6, MRPL28, MRPL51, MRPL55, MRPS14, MRPS31, MS4A1, MS4A6A, MSANTD2, MSL1, MSL3, MSRB1, MSRB2, MT1F, MT1G, MT1X, MT2A, MTA2, MTF2, MTFR1L, MTIF3, MTM1, MTMR1, MTNAP1, MTRF1, MTRR, MUS81, MVB12A, MXD3, MYBL1, MYC, MYEF2, MYNN, MYO1D, MYOM1, MYOM2, MYT1, MZF1, NAA30, NAA60, NACC1, NACC2, NAE1, NAIP, NANS, NAPB, NARF, NBR1, NCDN, NCF4, NCK1, NDC80, NDRG2, NDUFA9, NDUFAF1, NDUFB3, NDUFB6, NEBL, NECAB1, NEDD1, NEDD4, NEDD8, NEDD8-MDP1, NEFH, NEIL2, NEK6, NEK7, NEK9, NELL2, NEO1, NF1, NFATC2, NFE2, NFE2L1, NFS1, NFXL1, NFYA, NHERF1, NHLRC3, NHSL2, NIBAN1, NIF3L1, NIPA1, NIPSNAP1, NKAPD1, NKAPL, NKG7, NKX3-1, NLRP12, NLRP2, NLRP6, NLRX1, NMRK1, NNT, NOD1, NOMO3, NOS2, NOSIP, NOTCH1, NOXRED1, NPDC1, NPFF, NPIPA2, NPIPA8, NPRL3, NPTN, NQO2, NR1H3, NR3C2, NRGN, NRN1, NSD3, NSF, NSG1, NSG2, NSMCE3, NSMCE4A, NT5C3A, NT5C3B, NTNG2, NTPCR, NUAK2, NUB1, NUDT16, NUDT18, NUDT2, NUDT22, NUDT5, NUFIP2, NUP210, NUP42, NUP50, NUTM2G, OAS2, OBSCN, OCIAD2, ODR4, OGT, OPLAH, OPRL1, OR2A4, OR2A7, OR52K1, OR52K2, ORC2, ORMDL2, OSBPL1A, OSBPL3, OSBPL8, OSCAR, OSGEPL1, OSTF1, OTUD7B, OTX1, OXCT1, OXER1, OXNAD1, OXR1, P2RX5, P2RY13, P2RY14, PACRGL, PADI2, PAFAH1B3, PAGR1, PAK2, PAM, PAPSS1, PAQR4, PARK7, PARP10, PARP9, PCBP4, PCCB, PCED1B, PCLAF, PCMTD1, PCMTD2, PCNX2, PCP2, PCP4L1, PCTP, PCYOX1L, PDCD10, PDCD1LG2, PDCD2, PDCD6, PDCD6IP, PDE4D, PDE5A, PDE6H, PDIA6, PDK4, PDLIM4, PDP1, PDZD4, PEAK3, PECAM1, PELO, PEX11B, PEX5, PEX6, PF4, PFKFB4, PGAM1, PGD, PGGT1B, PGLYRP1, PGM1, PGM2, PHB2, PHC2, PHF13, PHF21A, PHF23, PHF3, PHF6, PHYKPL, PI16, PICALM, PIEZO1, PIGS, PIGY, PIH1D1, PIP4K2A, PIP4K2B, PIP4P2, PISD, PITPNM2, PJA1, PKIA, PKMYT1, PKP2, PLAC9, PLAG1, PLCB2, PLCG1, PLCH2, PLCXD2, PLEKHA8, PLEKHB1, PLGLB1, PLGRKT, PLOD1, PLP2, PLPPR2, PLSCR1, PLSCR3, PLVAP, PMF1, PMF1-BGLAP, PMM2, POC1A, POFUT3, POLE4, POLR2C, POLR3GL, POMGNT1, POP5, POP7, PPBP, PPDPF, PPIAL4A, PPIAL4E, PPIAL4F, PPIB, PPIP5K2, PPL, PPM1G, PPM1J, PPM1M, PPP1CA, PPP1CC, PPP1R12B, PPP1R21, PPP1R26, PPP1R35, PPP1R3B, PPP1R3D, PPP1R7, PPP2CB, PPP2R5A, PPP3CB, PPP4R1, PPP5C, PPT2, PRAM1, PRCP, PRELID1, PRF1, PRG4, PRIMPOL, PRKAA1, PRKACB, PRKAG1, PRKAR1A, PRMT5, PROK2, PROSER1, PRPH2, PRR12, PRR14L, PRRC1, PRRT2, PRUNE1, PRUNE2, PSMB10, PSMB9, PSMC3IP, PSMD13, PTAR1, PTCH1, PTCHD3, PTPN9, PTPRCAP, PTPRM, PTPRN2, PUDP, PUS7L, PXN, PYGL, PYGO2, PYHIN1, RAB11FIP1, RAB18, RAB24, RAB27A, RAB31, RAB37, RAB3A, RAB3D, RAB5B, RAD52, RALBP1, RALGPS1, RALGPS2, RANBP6, RAP1GDS1, RAPGEF3, RASA1, RASA4B, RASSF7, RBCK1, RBL2, RC3H1, RCAN3, RCBTB1, RCBTB2, RCN3, RDH14, RECK, RECQL, REEP2, REEP5, REEP6, RER1, RERE, RETSAT, REX1BD, RFTN1, RFX3, RFX7, RGMB, RGS14, RGS18, RGS3, RHCE, RHOBTB2, RHOC, RHOU, RHPN1, RIC3, RIC8B, RIGI, RIOX2, RIPK4, RIPOR2, RLIG1, RMI1, RNASEL, RNF10, RNF135, RNF146, RNF149, RNF181, RNF20, RNF214, RNF24, RNF4, ROCK2, ROPN1L, RORA, RORC, RPAP1, RPL10A, RPL18A, RPL22, RPL4, RPL5, RPLP0, RPP25L, RPS4X, RPS4Y2, RPS6KA3, RPS6KB2, RPSA, RPUSD3, RRAGA, RRAGB, RRP36, RSBN1, RSPH9, RTL5, RUFY4, RUMY3, RUNX2, RXRB, S100A11, S100A12, S100A8, S1PR1, S1PR4, SALL2, SAMD1, SAMD3, SAMD9L, SAMHD1, SAP25, SAP30L, SART1, SAXO4, SCAP, SCLY, SCMH1, SCN9A, SCRN2, SCRN3, SDCBP2, SDF2, SDHAF3, SDHC, SEC23A, SEC24D, SEL1L3, SELENOW, SELL, SELP, SELPLG, SEMA4A, SEMA4B, SEMA6C, SEMA7A, SEPHS2, SERGEF, SERINC2, SERPINC1, SERTAD3, SESN3, SETD1B, SETD4, SETDB1, SETX, SF3A3, SFT2D2, SH2D1A, SH2D2A, SH3BP5L, SHISA4, SHISA5, SHOC1, SHPRH, SIGIRR, SIGLEC1, SIGLEC9, SIRPD, SIRPG, SIT1, SKAP1, SKAP2, SKIC3, SLAIN1, SLBP, SLC10A7, SLC12A1, SLC12A4, SLC12A9, SLC16A3, SLC24A5, SLC25A20, SLC25A23, SLC25A24, SLC25A28, SLC25A42, SLC25A44, SLC26A6, SLC26A8, SLC27A3, SLC2A1, SLC2A14, SLC2A3, SLC35A1, SLC35A5, SLC35B3, SLC37A3, SLC37A4, SLC38A5, SLC38A9, SLC39A11, SLC39A13, SLC39A7, SLC40A1, SLC44A2, SLC46A3, SLC4A10, SLC71A2, SLC9A9, SLCO4C1, SLF2, SLFN11, SLFN12, SLFN12L, SLPI, SLTM, SMARCAL1, SMARCC2, SMARCD3, SMARCE1, SMC6, SMIM20, SMN1, SMYD2, SMYD5, SNAP23, SNAPC2, SNRPN, SNTB1, SNURF, SNX1, SOCS3, SOFU1, SORBS3, SORL1, SORT1, SOS1, SP1, SP110, SPARC, SPATA33, SPEG, SPEN, SPINT1, SPRYD3, SPSB2, SRBD1, SRD5A1, SRF, SRXN1, SSBP4, SSH3, SSPN, ST6GAL1, ST6GALNAC4, ST6GALNAC6, ST8SIA4, STAM2, STAMBP, STAMBPL1, STARD9, STAU2, STEAP4, STIM1, STING1, STK16, STK17B, STK38, STMN3, STN1, STRADB, STRN, STS, STX10, STX16, SUFU, SULT1B1, SUMF1, SUN1, SUPT20H, SUSD4, SYNE1, SYNE2, SYNM, SYP, SYT2, TACC3, TAF15, TALDO1, TAMM41, TANGO6, TARBP1, TARP, TAS2R40, TBC1D14, TBC1D31, TBC1D3D, TBC1D3F, TBC1D3G, TBC1D3H, TBC1D4, TBCC, TBKBP1, TBX21, TC2N, TCAIM, TCEAL8, TCF7, TCF7L1, TCHP, TCN1, TDRD3, TDRD9, TEAD3, TEF, TEK, TENT5C, TET2, TEX261, TEX30, TFCP2, TFEC, TFPT, TGDS, TGFA, TGFBR1, TGFBR2, TGOLN2, THAP11, THAP8, THBD, THEMIS, THOC5, THYN1, TIA1, TIAM1, TIGIT, TIMM10, TIPE2, TLE2, TLE5, TLK1, TLN1, TLR1, TLR10, TLR5, TLR6, TLR8, TLR9, TM6SF1, TM9SF2, TMC3, TMC8, TMED3, TMED8, TMEM101, TMEM106C, TMEM11, TMEM121B, TMEM129, TMEM143, TMEM144, TMEM14C, TMEM150A, TMEM161A, TMEM176A, TMEM176B, TMEM185A, TMEM204, TMEM218, TMEM220, TMEM223, TMEM229B, TMEM250, TMEM252, TMEM260, TMEM265, TMEM43, TMEM45B, TMEM63A, TMEM70, TMEM79, TMEM80, TMEM87B, TMEM8B, TMOD4, TMPPE, TMTC4, TMX3, TNFRSF10C, TNFRSF10D, TNFRSF12A, TNFRSF1A, TNFRSF25, TNFSF10, TNFSF12, TNFSF13B, TNFSF4, TNIK, TNPO3, TNRC18, TNRC6B, TOB1, TOPBP1, TOR2A, TOX, TOX2, TP53I11, TP53I13, TP53I3, TPD52, TPRG1L, TPST2, TRADD, TRAFD1, TRANK1, TRAP1, TRAPPC1, TRAPPC11, TRAPPC12, TRAPPC14, TRAPPC8, TRAT1, TRIB2, TRIM14, TRIM21, TRIM25, TRIM27, TRIM34, TRIM44, TRIM6, TRIP6, TRIQK, TRMT1, TRMT6, TRMU, TRNAU1AP, TRPM6, TRPS1, TRPV2, TRPV5, TSC22D3, TSEN34, TSHZ3, TSPAN17, TSPAN32, TSPAN5, TST, TTC13, TTC27, TTC38, TTC9C, TTLL12, TUBA1A, TUBA1B, TUBA1C, TUBA4A, TUBB1, TUBB8, TUBG2, TVP23C-CDRT4, TWF1, TWF2, TXK, TXNDC17, TXNIP, TYW2, UBASH3A, UBASH3B, UBE2F, UBE2L3, UBE3B, UBL7, UBN1, UBQLNL, UBR2, UBTD1, UBTF, UBXN2B, UGP2, UNC119B, UNC45A, UNG, UQCC4, USF1, USP21, USP22, USP5, USP6NL, UTP6, VAMP3, VAMP5, VAPB, VARS2, VASH1, VCF1, VCF2, VMP1, VNN2, VPS26B, VPS33B, VPS35, VPS36, VPS50, VPS72, VSIG10, VWA7, VWA8, WASF2, WDR35, WDR44, WDR53, WDTC1, WIPF1, WLS, WNK1, WNT10B, WRAP73, WWOX, WWP1, XKR3, XKR8, XPC, XPO1, XPO7, XRCC4, XRCC5, XRN2, XYLT2, YBEY, YIPF1, YTHDF1, YWHAH, ZAP70, ZBP1, ZBTB14, ZBTB16, ZBTB34, ZBTB38, ZBTB39, ZC3H10, ZC3HAV1, ZCCHC7, ZDHHC11, ZDHHC12, ZDHHC16, ZDHHC21, ZDHHC8, ZFAND2B, ZFPL1, ZFYVE21, ZFYVE28, ZGLP1, ZMYM3, ZMYM4, ZMYND11, ZMYND8, ZNF106, ZNF107, ZNF133, ZNF138, ZNF148, ZNF174, ZNF18, ZNF200, ZNF213, ZNF22, ZNF222, ZNF224, ZNF230, ZNF254, ZNF256, ZNF280D, ZNF282, ZNF296, ZNF319, ZNF32, ZNF33A, ZNF341, ZNF362, ZNF398, ZNF438, ZNF449, ZNF507, ZNF516, ZNF559, ZNF592, ZNF605, ZNF608, ZNF623, ZNF627, ZNF638, ZNF641, ZNF654, ZNF658, ZNF675, ZNF680, ZNF683, ZNF691, ZNF692, ZNF768, ZNF831, ZNF846, ZNF852, ZNF862, ZNG1E, ZSCAN26, ZSCAN32, ZXDA, ZXDB, ZYX

Column: 9519072.f3.xlsx-Annotation-downregulated_genes-Input_ID
Caption: Supplementary Data 3: upregulated and downregulated gene annotations and identified biological processes in GO analysis  Click here for additional data file
Genes (1298): A4GALT, AANAT, AASS, ABCA1, ABCC3, ABCC9, ABCF1, ABCG1, ABHD16B, ACAT2, ACHE, ACP6, ACSL5, ACTR1B, ACVR1B, ACVRL1, ADA, ADA2, ADAM33, ADAT1, ADCK1, ADCY9, ADGRE1, ADORA2A, ADPRH, ADRA2B, ADRB2, AEBP2, AFAP1, AGAP3, AGPAT5, AHDC1, AHNAK2, AK4, AKR1A1, AKR1C1, AKR1C2, ALDH1A1, ALDH3A1, ALDH4A1, ALDH7A1, ALKBH2, ALOXE3, AMDHD2, AMOTL2, AMPH, ANKDD1A, ANKLE1, ANKLE2, ANKRD20A1, ANKRD33, ANKRD33B, ANTXR1, AP1AR, AP1S3, AP3B2, APLP1, APOA2, AQP8, AQP9, AR, ARFGEF2, ARHGAP21, ARHGAP31, ARHGEF17, ARHGEF2, ARL4A, ARL5B, ARL8B, ARMC5, ARMH4, ARRDC2, ARSI, ASB2, ASTL, ASXL1, ATG2A, ATG7, ATP13A3, ATP13A4, ATP2B1, ATP2B2, ATP2C2, ATP4B, ATP6AP1, ATP6V1C1, ATP6V1F, ATP8B1, AZIN1, B3GNT7, B4GALT1, B4GALT4, B4GALT5, B9D1, BACE2, BAIAP2L1, BAMBI, BATF3, BCAM, BCL11A, BCL2A1, BCL6B, BCL9L, BEND3, BEST4, BGN, BHMT2, BICC1, BID, BIRC2, BIRC3, BLMH, BMF, BMP2, BNIP5, BOD1, BRAF, BRD2, BRPF3, BTBD19, BTG3, BTN2A2, BYSL, BZW2, C11orf42, C11orf96, C1QTNF1, C1orf167, C1orf210, C1orf54, C2CD4B, C3, C3AR1, C4B_2, C4orf46, C5orf58, CA2, CAAP1, CABLES2, CACFD1, CACNB2, CAGE1, CALHM1, CAMK1G, CAMK2A, CAMKK2, CAMTA1, CAND1, CARD14, CASTOR1, CASZ1, CATSPERZ, CAV1, CBX5, CCDC134, CCDC138, CCDC43, CCDC85C, CCKBR, CCL18, CCL19, CCL20, CCL23, CCL3, CCL3L1, CCL3L3, CCL4, CCL4L1, CCL4L2, CCM2L, CCNYL1, CCRL2, CCT6B, CD200, CD22, CD274, CD40, CD55, CD68, CD80, CD82, CD83, CDC14B, CDC42BPG, CDC42EP1, CDC42EP3, CDH17, CDK7, CDKL1, CDKN1A, CDKN2C, CELA2B, CELF1, CELF3, CELF5, CELF6, CEMP1, CENPE, CENPF, CENPO, CENPU, CEP55, CFAP410, CFAP43, CFB, CFL2, CGN, CH25H, CHD2, CHMP4B, CHP2, CHRNA10, CHST5, CHST7, CIART, CIP2A, CKAP2L, CKAP4, CLCF1, CLCN6, CLCN7, CLDN1, CLDN14, CLEC18C, CLEC4E, CLIC4, CNOT12, CNOT2, CNR2, CNTN1, CNTNAP2, COA6, COL13A1, COL15A1, COL17A1, COL1A1, COL4A2, COL5A1, COL5A2, COMMD5, COPRS, COPZ1, CORO2B, CORO7-PAM16, COX17, COXFA4L3, CPLX2, CPNE9, CREG1, CRLF2, CRY1, CSF1, CSF3, CSGALNACT2, CSNK1E, CTDSPL, CTRC, CXCL16, CXCL2, CXCL3, CXCL5, CXCL8, CXCR4, CXCR5, CYB5R2, CYBB, CYP19A1, CYP24A1, CYP26B1, CYP2A6, CYP2A7, CYP2F1, CYP4V2, CYP7A1, DAAM2, DACT3, DAGLA, DARS1, DBF4, DBNDD2, DCP1A, DDAH1, DDHD1, DDIT3, DDIT4L, DDX24, DDX43, DEFA1, DENND4A, DENND5A, DEPDC1, DKC1, DKK1, DLEU7, DLL1, DLL4, DLX2, DNAAF1, DNAJB4, DNM1L, DOC2B, DOT1L, DSC3, DTNBP1, DTX4, DUSP10, DUSP2, DUSP5, DYNLT3, DYNLT4, DYRK3, DZANK1, E2F7, EAF1, EBI3, ECE1, EDN1, EFCAB3, EGFR, EGR4, EHD1, EHD4, EI24, EID3, EIF2AK3, EIF5A, EIF5AL1, ELK1, ELL3, EML6, EMP3, ENO3, EPHA10, EPHA2, EPM2AIP1, EPOP, EPS8, EREG, ESCO2, ESPL1, ETFBKMT, ETS2, ETV5, EXOC3L4, EXOSC6, EZH2, F3, F8, FAAH, FABP7, FAHD2B, FAM107B, FAM110A, FAM181A, FAM186B, FAM194C, FAM222A, FANCC, FANCE, FANCI, FAT1, FAXDC2, FBN1, FBXL15, FBXO22, FBXW7, FBXW8, FCAR, FFAR1, FGF2, FHIP1A, FHIP1B, FKBP10, FLNA, FMNL3, FN1, FNDC9, FNIP2, FOXC1, FOXL2NB, FREY1, FRG2, FRG2C, FRMD6, FRMD7, FSCN1, FSTL1, FSTL3, FUT4, FUT6, FXYD6, FZD5, FZD7, FZD9, G0S2, GABPB1, GABRB3, GADD45B, GBE1, GBP1, GCGR, GCH1, GCLC, GCNT3, GDPD2, GEMIN4, GFOD1, GGA1, GGT5, GGTLC1, GGTLC2, GJA1, GJA9, GJB2, GLDN, GLRA2, GM2A, GNA11, GNA12, GNA15, GNAT1, GNG2, GNPDA1, GOLGA6D, GOLGA8A, GPAM, GPAT2, GPATCH2L, GPC1, GPHRA, GPR108, GPR132, GPR157, GPR18, GPR21, GPR3, GPR35, GPR84, GPR88, GPRC5A, GPX2, GPX3, GRIN2C, GRINA, GTF2IRD2, GTF3C6, GUCY1B1, H2AB1, H2AB3, HAUS5, HCAR2, HCAR3, HCN2, HCST, HEATR6, HELB, HES4, HEXA, HIC1, HIF1A, HILPDA, HIVEP1, HIVEP3, HLA-DQA1, HLA-DRA, HMGA1, HNRNPC, HOMER1, HORMAD2, HPD, HRH1, HRK, HROB, HS3ST3B1, HSD11B1, HSD11B2, HSDL1, HSPA2, HSPE1-MOB4, HSPG2, HTR2A, HTR3B, HTRA3, ICAM1, ICAM2, ICAM4, ICOSLG, ID2, IER3, IER5, IFIH1, IFITM10, IFNGR2, IGF2BP1, IGFBP4, IGFBPL1, IGLL1, IGSF3, IGSF9, IKBKE, IL10RA, IL12B, IL17C, IL17REL, IL18, IL18BP, IL1A, IL1B, IL1R1, IL1RN, IL23A, IL36G, IL36R, IL3RA, IL4I1, IL6, IL7, INAVA, INHBA, INHBC, INHBE, INSYN2B, IPO5, IPO7, IRAK1, IRAK2, IRAK3, IRF2BP2, IRF5, IRGC, IRGQ, ISLR2, ISOC1, ITGA3, ITGA7, ITGB5, ITGB8, ITIH1, ITPRIP, IVNS1ABP, JCAD, JMY, JRKL, JUN, KANK2, KANK3, KCNG2, KCNH4, KCNJ12, KCNJ2, KCNK5, KCNK9, KCNN1, KDELR3, KDM1B, KHDRBS3, KIAA1755, KIF17, KIF23, KIR2DL1, KIR2DL2, KIR2DL3, KIR2DL4, KIR2DS2, KIR2DS4, KIR3DL1, KIR3DL2, KIR3DL3, KLF10, KLF5, KLHL21, KLHL23, KLK4, KRT17, KRT18, KRT7, KRT8, KRT80, KRT81, KYNU, L1TD1, L2HGDH, LACC1, LAGE3, LAMA5, LAMB3, LAMB4, LAMC1, LAMC2, LANCL2, LAPTM4B, LCMT2, LCP2, LCTL, LDB3, LDLR, LENG9, LFNG, LGALS3, LIF, LIMCH1, LIMS1, LIMS3, LIMS4, LIPT1, LMNB2, LONRF3, LPCAT1, LRP5, LRRC10, LRRC3, LRRC32, LRRC70, LRRC8B, LSS, LTF, LYPD3, MAFF, MAFG, MALL, MAMLD1, MAP1B, MAP1LC3A, MAP2K3, MAP3K8, MAPK6, MAPK8IP1, MARCKS, MARS2, MATN1, MATN4, MCM10, MCM2, MCM6, MCM7, MCOLN2, MCRIP2, MECR, MEGF11, MEI1, MEIOC, MELTF, MEN1, MET, METTL21A, MFSD12, MFSD2A, MGA, MGLL, MICAL3, MID1, MID1IP1, MIS18A, MISP, MKI67, MLLT11, MLLT6, MMP14, MNMIP1, MPC1, MPDU1, MRAP2, MRGPRE, MRLN, MRNIP, MRPL14, MRPS24, MRRF, MSANTD3, MT1A, MTCL1, MTF1, MTMR14, MUC5AC, MUC5B, MVB12B, MVD, MVK, MYBL2, MYCL, MYEOV, MYLIP, MYO1B, MYO1E, N4BP1, N4BP3, NAA15, NANOS3, NBN, NCF1, NCR1, NCR3LG1, NDUFAF6, NDUFS8, NDUFV2, NECAP1, NEK11, NETO2, NEU4, NEURL1B, NFKB1, NFKB2, NFKBIA, NFKBIB, NFKBID, NFKBIE, NFKBIZ, NID1, NID2, NINJ1, NIPAL4, NIPSNAP3B, NKIRAS1, NLN, NLRP3, NLRP7, NLRP8, NOCT, NOP2, NOS1AP, NOS3, NOTCH3, NOTCH4, NPC1, NPHS1, NPIPA3, NPIPA7, NPPA, NR1D1, NR1D2, NR1I3, NR4A1, NR4A2, NR4A3, NRCAM, NRIP1, NRIP3, NRP1, NRP2, NRROS, NSUN4, NSUN6, NTRK3, NUDT14, NUP188, NUP98, NXN, NYAP1, OLIG2, OLR1, OPN1LW, OR10P1, OR11A1, OR1J1, OR2B11, OR52B2, OR52L1, OR52W1, ORC4, ORM1, ORM2, OSM, OSMR, OTUB2, OVOL1, OXSR1, P2RX4, P2RY2, P2RY8, P4HB, PAK4, PAPPA, PARVB, PATJ, PATL1, PBX1, PCDHB9, PCYT2, PDE2A, PDE3A, PDE4B, PDE4DIP, PDE6G, PDE8A, PDHA1, PDPR, PDRG1, PDXDC1, PDXK, PDXP, PDYN, PEDS1, PEG10, PERM1, PHACTR1, PHC1, PHF19, PHLDA1, PHLDA2, PI4K2B, PIGA, PIGU, PIGV, PIK3R5, PIM2, PINLYP, PINX1, PIWIL3, PIWIL4, PKIG, PLA2G4C, PLA2G7, PLAGL2, PLAU, PLAUR, PLEK, PLEKHA1, PLEKHA4, PLEKHA6, PLEKHF2, PLEKHG2, PLEKHM2, PLIN2, PLK2, PLK3, PLOD2, PLPP1, PLPP3, PMAIP1, PMEPA1, PMP22, PNPLA1, PNRC1, PODXL2, POGLUT3, POLR1F, POLR3C, POU2F3, PPARD, PPIAL4C, PPIF, PPM1N, PPP1R10, PPP1R14B, PPP1R15A, PPP1R15B, PPP1R27, PPP4R4, PRAMEF17, PRAP1, PRDM1, PRDM7, PRDX1, PRELID2, PRG2, PRG3, PRKCH, PRNP, PROSER2, PRPF3, PRPF40B, PRR29, PRR7, PSD, PSD3, PSEN1, PSMA6, PSMG1, PTAFR, PTCD1, PTCH2, PTCHD4, PTGER2, PTGES, PTGIR, PTGR1, PTPN3, PTPRF, PTPRS, PTTG1IP, PTX3, PUS10, PXMP4, PYCR3, RAB12, RAB21, RAB44, RABGEF1, RABGGTA, RAD18, RAD54B, RAET1G, RALGDS, RAMP3, RANBP2, RASD1, RASGEF1B, RASGRP3, RBBP8, RBBP9, RBKS, RBM11, RBM38, REL, RELB, REPIN1, RETREG1, RFPL4A, RFX5, RFX8, RGCC, RGPD1, RGPD2, RGPD5, RGPD6, RHBDF2, RHCG, RHOF, RHOH, RHOJ, RHOV, RHPN2, RIF1, RILPL2, RIMKLB, RIN2, RIOK1, RIOX1, RIPK2, RND1, RNF115, RNF144B, RNF19B, RNF212, RNF39, RNFT2, ROBO1, ROR1, RPS6KL1, RRAD, RRP1, RSPH1, RTL10, RTN4RL2, RTRAF, RUSC2, RWDD2B, RXFP4, SACK1A, SAMD14, SAMD4A, SAMSN1, SAXO5, SCARA3, SCARF1, SCD, SCN1B, SCN4A, SCNN1G, SCUBE2, SDC1, SDC4, SDK1, SEC22A, SEC22B, SEC24A, SEC31A, SELENOM, SEMA3F, SEMA6A, SEMA6B, SEMG1, SERF1A, SERPINA2, SERPINB2, SERPINB8, SERPINB9, SETDB2, SEZ6, SFMBT2, SFR1, SFRP1, SGK1, SGPP2, SGSH, SGTB, SH2D3A, SH3BP4, SH3BP5, SHB, SHISA9, SHISAL2A, SHLD1, SHROOM2, SIAH1, SIGLEC14, SIX5, SLAMF1, SLAMF7, SLC11A2, SLC12A2, SLC12A7, SLC15A3, SLC1A5, SLC22A13, SLC22A3, SLC24A1, SLC25A12, SLC25A13, SLC25A2, SLC25A27, SLC25A33, SLC25A39, SLC25A43, SLC25A47, SLC25A51, SLC26A11, SLC27A2, SLC29A1, SLC29A3, SLC2A5, SLC2A6, SLC30A4, SLC35A2, SLC35B2, SLC35F2, SLC36A3, SLC36A4, SLC38A1, SLC39A8, SLC43A3, SLC49A4, SLC4A3, SLC5A3, SLC6A12, SLC6A3, SLC6A4, SLC7A1, SLC7A2, SLC7A5, SLC9A8, SLCO4A1, SLCO5A1, SMAD3, SMAD7, SMG9, SMPD2, SMPDL3A, SNAPC1, SNN, SNX8, SNX9, SOCS1, SOD2, SORBS1, SOX15, SOX4, SPACA6, SPAG5, SPAG7, SPATC1, SPDL1, SPESP1, SPHK1, SPNS1, SPRED2, SPRY1, SPSB1, SQLE, SQSTM1, SRC, SREBF1, SREBF2, SRGAP1, SRL, SRP54, SRSF3, SSTR3, ST3GAL1, ST8SIA6, STAP2, STARD8, STAT5A, STIMATE-MUSTN1, STK26, STOX2, STRA6, STX1B, STX4, SUCNR1, SUMF2, SUMO4, SUSD3, SUSD5, SWT1, SYNGR3, SYNJ2, SYNPO2, TACSTD2, TAF1C, TAGAP, TAMALIN, TANK, TAS1R1, TATDN2, TBC1D16, TBC1D30, TBC1D3I, TBC1D3K, TBC1D7, TBK1, TBXA2R, TCEAL3, TCFL5, TDRD6, TEAD1, TEDDM1, TENT5B, TEX101, TEX28, TFDP1, TFPI2, TGFB1I1, TGFB2, TGFBI, TGIF1, TGIF2, TGIF2-RAB5IF, TGM1, TGM2, TGM5, THAP2, THAP3, THAP9, THBS1, THRA, THSD4, THSD7A, TICAM1, TIFA, TIGD6, TIMM13, TIPE1, TJAP1, TJP1, TJP2, TK1, TKTL1, TLCD3A, TLE1, TM4SF1, TM9SF4, TMEM120B, TMEM132A, TMEM132B, TMEM138, TMEM158, TMEM187, TMEM201, TMEM209, TMEM231, TMEM38B, TMEM41B, TMEM63B, TMIGD2, TMPRSS13, TMPRSS9, TMSB4Y, TNF, TNFAIP2, TNFAIP3, TNFAIP6, TNFRSF14, TNFRSF8, TNFSF11, TNFSF12-TNFSF13, TNFSF14, TNFSF15, TNIP1, TNNT3, TNS2, TNS3, TOGARAM2, TOM1, TOMM40L, TONSL, TOP2A, TP53AIP1, TP53BP1, TP53INP2, TP53TG5, TPMT, TPRA1, TPX2, TRAF1, TRAF3, TRAF4, TRIM39, TRIM46, TRIP10, TRNP1, TRPM2, TSC22D2, TSNARE1, TSPAN3, TSPAN33, TSPAN4, TTC21A, TTC39A, TTL, TTLL4, TTYH3, TUBB3, TULP2, UAP1, UBE2D4, UBE2E1, UBR4, UBTD2, UCHL1, UGT8, UNC13A, UNC5B, UPB1, UPF3B, UPRT, UQCC3, URGCP, USE1, USF3, USP12, USP36, USP47, USP49, UXS1, VAV1, VEGFA, VHL, VILL, VOPP1, VPS18, VRTN, VSIG8, VWCE, WDR62, WDR81, WDR90, WHAMM, WTAP, XBP1, XK, XKR9, YWHAE, ZBTB1, ZBTB10, ZBTB21, ZBTB26, ZBTB43, ZBTB5, ZC3H12A, ZC3H12B, ZC3H12C, ZCCHC24, ZCWPW1, ZDHHC23, ZDHHC9, ZEB2, ZFAND5, ZFHX2, ZFP28, ZFP36, ZFY, ZKSCAN8, ZNF165, ZNF202, ZNF250, ZNF267, ZNF277, ZNF281, ZNF3, ZNF316, ZNF329, ZNF385C, ZNF391, ZNF433, ZNF454, ZNF555, ZNF563, ZNF57, ZNF596, ZNF644, ZNF69, ZNF710, ZNF77, ZNF775, ZNF878, ZSCAN21, ZSWIM4
